Paper: PMC12674443
Gene lists read by software from the paper's tables and supplementary files (Rummagene). Names were converted to human gene symbols, whatever the organism studied; row order is not kept.

Column: LABT_36_2510320.nxml-Table_2-Unnamed_1
Genes (6): CXCL6, CXCL10, IDO1, LCN2, TNFSF15, GBP7

Column: LABT_A_2510320_SM7494.docx-0-Genes
Genes (10): LCN2, GDF9, PCNA, TNFSF15, CXCL10, KITLG, CXCL6, IDO1, GBP7, BMP6
